Paper: PMC12859225
Gene lists read by software from the paper's tables and supplementary files (Rummagene). Names were converted to human gene symbols, whatever the organism studied; row order is not kept.

Column: mmc1.docx-2-S1
Genes (13): RPS13, RPS15, RPS16, RPS17, RPS18, RPS19, RPS20, RPS21, RPS23, RPS24, RPS25, RPS26, RPS5
